Paper: PMC11859122
Gene lists read by software from the paper's tables and supplementary files (Rummagene). Names were converted to human gene symbols, whatever the organism studied; row order is not kept.

Column: CTM2-15-e70257-s004.xlsx-U251-Unnamed_1; CTM2-15-e70257-s002.xlsx-U87MG-Unnamed_1
Genes (1119): AATF ABCF1 ABI1 ABI2 ACIN1 ACLY ACTA1 ACTBL2 ACTG1 ACTL6A ACTN4 ACTR2 ACTR3 ADD1 AGK AHNAK AHNAK2 AIFM1 AIMP1 AIMP2 AKAP8 AKAP8L ALKBH5 ALYREF ANAPC1 ANAPC13 ANAPC15 ANAPC4 ANAPC7 ANXA1 AP2A1 AP2A2 AP2B1 AP2M1 AP2S1 AP3B1 AP3M1 AP3S1 APTX ARF3 ARF4 ARHGAP29 ARHGEF2 ARHGEF7 ARID1A ARID1B ARID3C ARMCX3 ARPC3 ARPC5 ARPC5L ASAP1 ASCC2 ASH2L ASPH ATAD3A ATF1 ATIC ATP1A1 ATP1B1 ATP2A2 ATP5F1A ATP5F1B ATP5MF-PTCD1 ATP5MK ATP5PD ATP5PO ATXN2 ATXN2L BAG2 BAIAP2 BANF1 BAP1 BCAS2 BCL7B BCL7C BCLAF1 BIRC5 BOD1L1 BOP1 BRD8 BTBD10 BTF3 BTF3L4 BUB3 BUD13 BUD23 BUD31 C12orf57 C17orf75 C1QBP CALM3 CALU CAMK2D CAMK2G CAMSAP1 CAMSAP2 CANX CAPRIN1 CAPZA1 CAPZA2 CAPZB CASC3 CAV1 CAVIN1 CAVIN3 CBX3 CBX4 CBX8 CCAR1 CCDC124 CCDC47 CCDC86 CCDC9 CCDC9B CCM2 CCNK CCT2 CCT3 CD2BP2 CD70 CDC26 CDC27 CDC42 CDC42BPB CDC5L CDCA8 CDK2AP1 CELF1 CEP131 CEP170 CEP55 CETN2 CFL1 CGGBP1 CHCHD1 CHCHD3 CHD1 CHERP CHLSN CIRBP CISD2 CKAP4 CKAP5 CLASP1 CLASP2 CLIP2 CMAS CNP COBLL1 COL12A1 COPA COPB1 COPE CORO1C COX6C COXFA4 CPSF2 CPSF6 CPSF7 CPT1A CRIP2 CROCC CRYBG1 CSNK2A1 CSNK2B CSRP1 CSTB CSTF1 CSTF2 CSTF2T CSTF3 CT45A3 CTNNA1 CTNND1 CTSK CTTN CUL4A CYC1 DAPK3 DARS1 DAXX DAZAP1 DBN1 DBT DCAF7 DCD DCLK1 DDB1 DDRGK1 DDX1 DDX17 DDX20 DDX3X DDX46 DDX5 DEK DHX16 DHX9 DIDO1 DLG1 DNAH8 DNAJA1 DNAJA2 DNAJA3 DNAJA4 DNAJB12 DNAJC13 DNAJC19 DNAJC9 DNMT1 DNTTIP1 DOCK10 DPF2 DPY30 DR1 DRAP1 DST DTX3L DUSP11 DYNLL1 EAPP EDC3 EDIL3 EEF1A1 EEF1D EEF1E1 EFHD2 EFTUD2 EHD2 EHD4 EIF1AX EIF2B3 EIF2S1 EIF2S2 EIF2S3 EIF3A EIF3B EIF3C EIF3D EIF3E EIF3F EIF3G EIF3H EIF3I EIF3K EIF3L EIF3M EIF4B EIF4E EIF4G1 EIF5A EIF5B ELAVL1 ELAVL2 ELOB ELOC ELOVL1 EMC7 EMD ENO1 ENY2 EPB41L2 EPB41L5 EPRS1 ERC1 ERH ERI1 ERLIN1 ESYT2 EWSR1 EXOC1 EXOC5 EXOC7 EXOG EXOSC1 EXOSC2 EXOSC3 EXOSC4 EXOSC5 EXOSC6 EXOSC7 EXOSC8 EZR FAM32A FARS2 FARSA FAU FBXO30 FEN1 FGF2 FGFRL1 FHL1 FIP1L1 FLNA FMR1 FN1 FOXK1 FOXK2 FTH1 FTL FUBP1 FUBP3 FUS FXR1 FXR2 G3BP1 G3BP2 GAPDH GAR1 GATAD2B GBF1 GDF15 GEMIN2 GFPT1 GIT1 GIT2 GLG1 GLS GLYR1 GNAI2 GOLGA2 GOLGB1 GOLIM4 GOSR1 GPKOW GPNMB GRWD1 GTF2B GTF2E1 GTF2E2 GTF2F1 GTF2F2 GTF2H1 GTF2H5 GTF2I GULP1 H1-2 H1-5 H2AX H2BC15 H4C1 HADHA HADHB HAUS8 HCFC1 HDAC2 HDGFL2 HDGFL3 HDLBP HEXIM1 HIRIP3 HLA-C HLTF HMCES HMGA1 HMGB1 HMGB2 HMGB3 HMMR HNRNPA0 HNRNPA1 HNRNPA2B1 HNRNPA3 HNRNPAB HNRNPC HNRNPD HNRNPDL HNRNPF HNRNPH1 HNRNPH2 HNRNPK HNRNPL HNRNPLL HNRNPM HNRNPR HNRNPU HNRNPUL1 HNRNPUL2 HP1BP3 HS2ST1 HSD17B12 HSP90AA1 HSP90AB1 HSPA1B HSPA5 HSPA6 HSPA8 HSPA9 HSPB1 HSPD1 HTATSF1 HTRA1 IARS1 IFI16 IFT20 IGF2BP2 IGF2BP3 IGFBP5 IGHMBP2 IK IKBIP ILF2 ILF3 ILK IMMT IMPDH2 INCENP INF2 INTS3 IQGAP1 ISG15 ITM2B IWS1 JUN KARS1 KHDRBS1 KHDRBS3 KHSRP KIF13B KIF23 KIF2A KIF2C KIF4A KIF5B KIFAP3 KIFC1 KLC1 KLC2 KPNA2 KPNB1 KRAS KRI1 KTN1 LACTB LAMA5 LAMB1 LAMC1 LARP1 LARP4 LARP4B LASP1 LBR LCA5 LDOC1 LEMD3 LEO1 LETM1 LGALS3BP LIG3 LIMA1 LIMS1 LIMS4 LLGL1 LMNA LRCH3 LRPPRC LRRC47 LRRC59 LRRFIP1 LRRFIP2 LSG1 LSM12 LSM14A LSM14B LSM4 LSM8 LUC7L2 LURAP1L LUZP1 MACF1 MAGED2 MAGOH MALSU1 MAP1A MAP1B MAP1S MAP2 MAP4 MAP7D1 MAP7D3 MARK2 MARK3 MATR3 MBD3 MBNL1 MCM3 MCM5 MCRIP1 MED1 MED10 MED11 MED13 MED14 MED15 MED20 MED21 MED22 MED27 MED28 MED29 MED30 MED31 MED4 MED6 MED7 MED8 MED9 METAP1 MFAP1 MGME1 MGST3 MICAL3 MICU1 MIEF1 MKI67 MLLT1 MLLT11 MLPH MNAT1 MOGS MORF4L1 MORF4L2 MPG MPHOSPH10 MPRIP MRE11 MRM1 MRM3 MRPL12 MRPL14 MRPL17 MRPL23 MRPL34 MRPL40 MRPL46 MRPL47 MRPL50 MRPL53 MRPL54 MRPL9 MRPS23 MRPS28 MRPS31 MRPS34 MRPS7 MSH2 MSH6 MSI2 MSN MT-CO2 MTDH MTIF3 MTREX MTSS2 MVP MYEF2 MYH10 MYH14 MYH9 MYL1 MYL12A MYL6 MYL6B MYL9 MYO1C MYO1D MYO1E MZT1 MZT2B NABP2 NACA NAF1 NAP1L1 NCAPG NCAPH NCBP3 NCOA5 NDE1 NDUFA10 NDUFAB1 NDUFB10 NDUFC1 NDUFS1 NDUFS3 NDUFS4 NDUFS5 NDUFS8 NDUFV1 NDUFV2 NEFL NELFE NES NEXN NF2 NFIB NFIC NFKBIL1 NFX1 NFYA NGDN NHERF2 NHP2 NMNAT1 NOA1 NOL7 NONO NOP10 NOP16 NOP2 NOP53 NOSIP NPLOC4 NPM1 NRP1 NSD2 NSD3 NSMCE1 NSMCE2 NSMCE3 NSMCE4A NUCLEOLIN NUDT21 NUFIP2 NUMA1 NUMB NUMBL NUP153 NUP62 NUSAP1 NXF1 NXT1 OCIAD2 OSBPL8 OTUD4 P4HA1 P4HB PABPC1 PABPC4 PABPN1 PACSIN2 PACSIN3 PAF1 PAM16 PARD6A PARP1 PARVA PARVB PAXBP1 PBXIP1 PCBP1 PCBP2 PDAP1 PDE8B PDIA5 PDLIM5 PEG10 PELO PFKP PGAM5 PHB1 PHC2 PHF5A PHGDH PHLDB1 PIMREG PIP4K2A PIP4K2C PLAU PLCB3 PLCD3 PLEC PLRG1 PLS3 PNN POLB POLD4 POLDIP3 POLR1C POLR1G POLR2C POLR2E POLR2J3 POLR2L POU3F2 PPFIA1 PPFIBP1 PPIA PPIB PPIE PPIH PPIL1 PPP1CB PPP1CC PPP1R10 PPP1R12A PPP1R12C PPP2R1A PQBP1 PRC1 PRDX1 PRDX6 PRKAR2A PRKDC PRKRA PRPF19 PRPF31 PRPF4 PRPF6 PRPF8 PRR3 PRRC2A PRRC2B PRRC2C PRRX1 PRSS3 PSIP1 PSMA5 PSMC1 PSMC4 PSMD2 PSPC1 PTBP1 PTRH1 PUF60 PURA PURB PXN PYM1 QARS1 QSOX1 R3HDM1 RAB10 RAB11A RAB11FIP5 RAB18 RAB1B RAB27B RAB5C RAB7A RAB9A RAC1 RAC2 RACGAP1 RAD23B RAI14 RALA RAN RAP1A RAP1B RAP2C RARS1 RASA3 RASAL2 RBBP4 RBBP7 RBFOX1 RBM10 RBM14 RBM17 RBM26 RBM27 RBM3 RBM38 RBM39 RBM4 RBM42 RBM4B RBM6 RBM8A RBMS1 RBMS2 RBMS3 RBMX RBMXL1 RCN1 RCN2 RDX RECQL REPS1 RFC1 RFC2 RFC4 RHOA RHOC RHOG RIF1 RING1 RIOX2 RMDN3 RMI1 RMI2 RND3 RNF25 RNF40 RPA1 RPA2 RPA3 RPL10 RPL10A RPL11 RPL12 RPL13 RPL13A RPL15 RPL17 RPL18 RPL18A RPL19 RPL21 RPL22 RPL22L1 RPL23 RPL23A RPL24 RPL26 RPL27 RPL27A RPL28 RPL29 RPL3 RPL30 RPL31 RPL32 RPL34 RPL35 RPL36 RPL36A RPL38 RPL4 RPL5 RPL6 RPL7 RPL7A RPL8 RPL9 RPLP0 RPLP1 RPLP2 RPN1 RPN2 RPP25L RPS10 RPS11 RPS13 RPS14 RPS15 RPS15A RPS16 RPS17 RPS18 RPS19 RPS2 RPS20 RPS23 RPS25 RPS26 RPS27 RPS28 RPS29 RPS3 RPS3A RPS4X RPS5 RPS6 RPS6KC1 RPS7 RPS8 RPS9 RPSA RRAD RRAS2 RRBP1 RRP1B RSU1 RTCB RTRAF RUVBL1 RUVBL2 S100A10 S100A7 S100A8 S100A9 SAFB SAFB2 SAMHD1 SAP18 SAP30BP SAR1A SART1 SCAF1 SCAF4 SCAF8 SDCBP SEC61B SEC63 SELENOH SERBP1 SERPINE1 SERPINE2 SF3A1 SF3A2 SF3A3 SF3B1 SF3B2 SF3B3 SF3B4 SF3B5 SF3B6 SFPQ SGF29 SHFL SKA1 SKA2 SKA3 SKIC8 SKP1 SLAIN2 SLC25A24 SLC25A5 SLC25A6 SLC38A2 SLC4A7 SLIRP SLIT2 SLX9 SMARCA4 SMARCB1 SMARCC1 SMARCC2 SMARCD1 SMARCD2 SMARCE1 SMC3 SMC6 SMNDC1 SNAPC2 SND1 SNRNP200 SNRNP40 SNRNP70 SNRPA SNRPA1 SNRPB2 SNRPC SNRPD1 SNRPD2 SNRPD3 SNRPE SNRPF SNRPG SNRPN SNU13 SNW1 SNX18 SNX9 SOX2 SPAG5 SPATS2L SPC24 SPECC1 SPECC1L SPOUT1 SPTAN1 SPTBN1 SQOR SQSTM1 SREK1 SRGAP2 SRP14 SRP9 SRPRB SRRM1 SRRM2 SRRT SRSF1 SRSF10 SRSF11 SRSF2 SRSF3 SRSF7 SRSF9 SS18 SS18L2 SSBP1 SSR1 SSR4 SSRP1 STAU1 STIM1 STK10 STON2 STRAP STRN STT3B SUB1 SUGP1 SUPT16H SUPT3H SUPT7L SYNCRIP SYNM TADA2B TADA3 TAF10 TAF15 TARDBP TCERG1 TCF25 TCOF1 TCP1 TECR TENM3 TFAM TFAP2A TFAP2D TGM2 THOC3 THOC6 THOC7 THRAP3 THYN1 TIAL1 TIMM50 TJP1 TJP2 TMA16 TMCC1 TMOD2 TMOD3 TMPO TNC TOMM7 TOR1AIP1 TOX4 TP53 TPM1 TPM3 TPM4 TPX2 TRA2A TREX1 TRIM2 TRIM25 TRIM28 TRIOBP TRIP10 TRIP4 TRIP6 TRMT10C TRMT112 TRPT1 TSLIG3A TSLIG3B TSLIG3C TUBA1A TUBA1B TUBA4A TUBB TUBB2B TUBB3 TUBB4B TUBB6 TUBB8 TUBG1 TUFM TXLNA TXLNG TXN U2AF1 U2AF2 UACA UBAP2L UBC UBP1 UBTF UHRF1 UPF1 UPF3B UQCR10 UQCRC2 UQCRH UQCRQ USP10 UTP14A UTS2 VAPA VCP VIM VIRMA VRK1 VTI1B WBP11 WDR37 WDR82 WEE1 WTAP XRCC1 XRCC5 XRCC6 YBX1 YBX3 YLPM1 YME1L1 YTHDF2 YWHAE YWHAZ ZBTB7B ZC3H15 ZC3H4 ZC3HAV1 ZCCHC8 ZNF207 ZNF236 ZNF593 ZNF677 ZNF830 ZNF865 ZYX

Column: CTM2-15-e70257-s003.xlsx-RPKM_of_all_diff_genes-Supplementary_Table_8_RNA_Seq_to_identify_si-HLTF_related_DEGs_in_U87MG_and_U251_cellline
Genes (419): ABCC6 ABCG2 ACP7 ADAM8 ADAMTS5 ADTRP AGBL2 AKNA AKR1C1 ALDH1L2 AMIGO2 ANGPT1 ANKRD1 ANKRD24 ANKRD30B ANXA8 ANXA8L1 APBA1 APH1B APOL1 AQP9 ARHGAP30 ARHGEF26 ARRDC4 ASNS B4GALT6 BACH1 BATF2 BCL7A BDH2 BDKRB2 BIRC3 BNC1 BUB1B BZW1 C1QTNF6 C20orf144 C4A C4B C4orf46 C6orf141 CAPN2 CAPN3 CAVIN4 CCDC170 CCDC87 CCL2 CCL3 CCL3L3 CCN2 CCNA1 CD200 CD2AP CD6 CDC14A CDC23 CDH10 CDH18 CDH7 CDK14 CDK2 CDK6 CDS1 CEACAM1 CEBPD CECR2 CEMIP CEND1 CENPM CFAP206 CFAP251 CFAP70 CFAP96 CFB CHAC1 CIMAP3 CLDN14 CMPK2 CNR1 COL13A1 COL14A1 COL5A1 COL5A2 COPS7B COXFA4L2 CPA4 CTH CXCL8 CYP1B1 CYP2A6 CYP2C8 DDX60L DKK1 DNAI7 DTX4 DYDC2 DYNLT3 DYSF EGR1 EIF4EBP1 ELF3 ELFN2 ELMOD1 EMP3 ENDOD1 ENTREP2 EPN3 ERFE ERLIN2 ETV4 EVI2A EVI2B EXPH5 FAIM FAM107B FAM13C FAM20C FAM89A FANK1 FERMT3 FGF1 FGF11 FHIP1A FLRT3 FMO4 FOSL1 FOXL1 G0S2 GANAB GAP43 GASK1B GBP4 GDF15 GDF5 GEMIN5 GID4 GLDC GLS GMCL1 GOLGA8F GOLGA8G GOLGA8O GPC6 GPIHBP1 GPR3 H1-2 H2AC13 H2AC6 H2BC5 H3C6 H4C14 HABP4 HAP1 HAS2 HHIP HKDC1 HLTF HMCN1 HMSD HOXB9 HOXD3 HRK HSPA6 HTR2A IARS1 ID3 IER5L IFIT1 IFIT2 IFIT3 IGFBP3 IGFN1 IL11 IL12A IL18R1 IL1RN IL32 IL36RN IL4R INHBE IQCN ISM1 IVL JDP2 KCNJ8 KCNN3 KCNQ5 KIAA0040 KIF21B KIFBP KLC2 KLF4 KLF5 KLHDC3 KLHL38 KLHL8 KLRC4-KLRK1 KLRK1 KMT5A KRT33B KRT34 KRT75 KRT81 KRT86 L1CAM LAMA4 LEF1 LGALS9 LIF LIMK1 LIPH LMNB1 LMOD1 LRRC4C LTBP2 LYPD3 LYPLA1 LYRM9 MAFF MAPK10 MARS2 MBD5 MESD MEX3B MFSD2A MIMS2 MKNK2 MLYCD MMP12 MMP15 MMP3 MOB1A MOB3B MPP7 MSMO1 MTHFD2 MX2 MYC NAA50 NFIA NIM1K NPR3 NPY1R NUDT11 NUDT16L1 NUP50 NUPR1 NWD1 OAF OASL ODC1 OGFR OPN1SW OTUD1 OTUD6B OTULINL PALM3 PATL2 PCDH1 PCDHB10 PCDHB12 PCDHB3 PCDHB5 PCDHB7 PCED1B PCK2 PDE4A PDGFB PDZRN4 PHGDH PHYHIPL PI3 PIK3AP1 PIK3R3 PLAAT4 PLEK2 PLPPR4 PLXDC1 PLXNA4 PMEL PMEPA1 POLR3G POU2F3 PPAT PRELID2 PRMT6 PRRT3 PRSS3 PSAT1 PSPH PTBP3 PTK2B PTPRE PTPRZ1 PYCR1 QPRT RAB21 RAB3B RAG1 RANGAP1 RAPGEF2 RAPGEF3 RASSF3 RCSD1 RGS2 RPE65 RPS27A RPS6KA5 RPTN RRM2 RSAD2 RSPH1 RTP4 S1PR3 SAMD9 SCG2 SCG5 SCN2A SDE2 SERPINB10 SERPINB2 SERPINB3 SERPIND1 SERTAD2 SESN2 SH2B3 SH3GL2 SH3TC2 SHFL SHISA2 SHMT2 SLC12A8 SLC16A6 SLC1A4 SLC1A5 SLC25A15 SLC30A4-AS1 SLC43A2 SLC4A3 SLC7A11 SLC7A5 SLCO4A1 SNRPB2 SP110 SPAST SPINK1 SPOCD1 SPOPL SPTBN4 SPTBN5 SPX SRGAP3 SRXN1 SSC5D ST6GALNAC3 STC2 STX3 SUMF1 SUSD2 SYT9 SYTL1 TAGLN2 TAP2 TBC1D2 TBX3 TCN1 TEF THBS4 THSD7A TIMP3 TM4SF19 TMC6 TMED5 TMEFF1 TMEM17 TMEM198 TMEM74 TNFRSF21 TNFSF10 TNFSF18 TNS2 TPM4 TRAF1 TRANK1 TRIB3 TRIM22 TRIM36 TRIM54 TRNP1 TSGA10IP TSPAN1 TTC39A TXLNB TXNIP TXNRD1 UBA7 UBASH3B UNC5B VAMP3 VAT1L VEPH1 VGF VGLL2 XDH XPOT YPEL2 ZBTB32 ZCCHC2 ZFP90 ZNF117 ZNF280A ZNF362 ZNF512B ZNF525 ZNF530 ZNF616 ZNF618 ZNF77 ZNF845
